Gene lists read by software from the paper's tables and supplementary files (Rummagene). Names were converted to human gene symbols, whatever the organism studied; row order is not kept.

Genes (12): CCR7 CXCR4 FASLG GNAQ JAG1 PDCD4 PLEKHA1 PTEN RASGRP1 SPRY1 TIMP3 TIPE2
Column: ijms-17-00864.nxml--Name
Caption: some play important roles in the immune response and the pathogenesis of autoimmune diseases (**Table 2**)  Targets of miR-21 associated with immunity and autoimmunityPDCD4MacrophageSPRY1IL-12p35SMAD-7TIPE2PTENRASGRP1CCR7T cellJAG1TIMP3PLEKHA1GNAQCXCR4FASL

Paper: PMC4926398
